Paper: PMC12652396
Source: Rummagene, which extracts columns of genes from supplementary tables. Genes are given as human symbols even where the study used another organism, and not in the table's order.

Column: genes-16-01272.nxml-Table_3-Sample_Name
Genes (5): RYR2 HCN4 DSP DSG2 SCN8A
